Paper: PMC10985158
Gene lists read by software from the paper's tables and supplementary files (Rummagene). Names were converted to human gene symbols, whatever the organism studied; row order is not kept.

Column: fmed-11-1330491.nxml-Table_1-Genes
Genes (22): APC, ASXL1, CDH1, CDKN2A, CHEK1, EGFR, EZH2, FBXW7, FGFR3, IRF4, KLF4, MC1R, MLH1, MSH2, MYC, PIK3CA, PTEN, RB1, SMAD2, SMAD4, TP53, TYR
